Source: Rummagene, which extracts columns of genes from supplementary tables. Genes are given as human symbols even where the study used another organism, and not in the table's order.

Genes (12): ARHGAP39 CBY2 COL25A1 EIF3B EPHA7 KANK4 KPNA7 PDP2 PRDM13 PSAP RASL11B SAXO6
Column: v1.xml-Table_2-Gene_symbol

Genes (37): AMBP ASPH BCAP29 CCDC121 CD44 CEP162 COMP DUS2 EGF FSIP2 GABRG1 GDF7 IGSF10 KLK1 LAMB4 LGALS3BP LSS MVB12B NEK9 NOD1 OSBPL10 OSTM1 P2RX7 PGA5 PIK3IP1 PNPT1 POLR3A PRSS16 RNF123 RPL11 SDC4 THSD4 THUMPD1 UMOD WFDC2 WNK3 ZNF598
Column: v1.xml-Table_3-Gene_symbol

Genes (5): AMBP CD44 DBF4B KLK1 LGALS3BP
Column: v1.xml-Table_4-Gene_symbol

Paper: PMC13525045
